Paper: PMC11193561
Source: Rummagene, which extracts columns of genes from supplementary tables. Genes are given as human symbols even where the study used another organism, and not in the table's order.

Column: atm-12-03-43-supplementary.pdf-0-Gene
Genes (63): ACAN, ADIPOQ, AKT1, BAD, BAK1, BAX, BCL2L11, BECN1, C3, CASP1, CASP3, CASP8, CASP9, CAT, CBS, CD163, CISH, COL10A1, COL2A1, CUL3, FGF18, GPS2, HAMP, HMGB1, IL10, IL4, IL5, IL6, JAK2, KEAP1, LEP, MAPK14, MAPK3, MCL1, MMP13, MMP2, MMP3, MMP9, NFE2L2, NGF, NOS1, NOS2, NOS3, NQO1, NR4A2, PCSK9, PPARG, PRDX1, RIPK1, RUNX2, SESN2, SLC7A11, SOCS3, STAT1, STAT2, STEAP4, TFRC, TIMP1, TNF, TRPA1, TXN, ULK1, VGF
